Gene lists read by software from the paper's tables and supplementary files (Rummagene). Names were converted to human gene symbols, whatever the organism studied; row order is not kept.

Genes (11): ABCG1 AKAP1 CCDC7 CPT1A DHCR24 RNF145 SLC7A11 SREBF1 TXNIP VMP1 VPS25
Column: 13148_2022_Article_1356.nxml--Unnamed_8
Caption: Model 1, the genomic inflation factors (λ) ranged between 1.009 and 1.049. We identified **2**  Associations between DNA methylation and lipid measures (Model 1)ABCG1CPT1ASREBF1TXNIPOLMALINCAKAP1VPS25RNF145SLC7A11MIR33B; SREBF1CCDC7TMEM49DHCR24SNX5; SNORD17

Genes (6): ABCG1 CCDC7 CPT1A SREBF1 TXNIP VMP1
Column: 13148_2022_1356_MOESM1_ESM.docx-1-Gene
Caption: After quality control, **1**  Additional file 1: Table S1. Details of sample size and quality control. Figure S1. Manhattan plots of the epigenome-wide association study (Model 1). Manhattan plots for (a) triglyceride (TG), (b) total cholesterol (TC), (c) high-density lipoprotein-cholesterol (HDL-C), and (d) low-density lipoprotein-cholesterol (LDL-C) in Model 1. The red horizontal dashed lines represent the FDR-adjusted threshold of significance. Table S2. Associations between DNA methylation and lipid measures (Model 2). Table S3. Enriched GO terms based on the results of TG EWAS. Table S4. Enriched GO terms based on the Model 1 results of HDL EWAS. Table S5. KEGG enriched pathways based on the results of EWAS. Table S6. Reactome enriched pathways based on the results of EWAS. Table S8. Cross-lagged association between lipid measures and DNA methylation stratified by zygosity

Paper: PMC9588246
